Paper: PMC4740743
Gene lists read by software from the paper's tables and supplementary files (Rummagene). Names were converted to human gene symbols, whatever the organism studied; row order is not kept.

Column: srep20254.nxml--Gene
Caption: cell type that best discriminated between exosome-mediated effects on mRNA expression levels in lymphocytes (**Table 1**)  Analysis of the factors (T cell type, T cell activation and exosome source (TEX vs. DEX) that could influence variation in gene expression upon co-incubation with exosomesaGAPDHCD25IL-2CD26TGFbIL-10PD-1PDL-1CD40LFasCD39FOXP3CD73A1RA2ARA2BRA3RV1&V2A3RV1&V3COX2CTLA4PTGESZAP70ADCY7FasL
Genes (13): DPP4 IL2 IL10 NT5E ADCY7 CD40LG ENTPD1 CTLA4 ZAP70 PTGES GAPDH FOXP3 MT-CO2
